Paper: PMC8282931
Gene lists read by software from the paper's tables and supplementary files (Rummagene). Names were converted to human gene symbols, whatever the organism studied; row order is not kept.

Column: Table_1.docx-0-Gene
Caption: Click here for additional data file
Genes (19): OTOF, WFS1, WHRN, DSPP, GSDME, TMC1, GJB3, CDH23, MYO15A, COL11A1, PCDH15, GJB2, MYO7A, TCOF1, SOX10, USH1G, KCNJ10, PJVK, SLC26A4
